Paper: PMC6882982
Source: Rummagene, which extracts columns of genes from supplementary tables. Genes are given as human symbols even where the study used another organism, and not in the table's order.

Column: 13167_2019_187_MOESM3_ESM.xls-sheet_1-Unnamed_1
Caption: According to the determined cutoff value, fold-change ≥ **1**  (XLS 152 kb)
Genes (584): AASS ABCA8 ABCB9 ACAA2 ACBD3 ACE ACOT11 ACOT9 ACOX3 ACSF2 ACSL1 ACSS3 ACTN1 ADAM22 ADAMTSL1 ADIRF AEBP1 AFG3L2 AGR2 AGR3 AGRN AHNAK AIF1L AIFM1 AK2 AK3 ALCAM ALDH1L2 ALOX15 ALPL ANKRD24 ANKRD44 ANPEP ANXA1 ANXA2 ANXA3 ANXA4 AP3S1 APMAP APOB APOL1 APOL2 APOO AQP1 AQP4 ARFGAP3 ARL2 ARMC10 ASAH1 ASPN ASPSCR1 ATP11A ATP5F1C ATP5IF1 ATP5MC1 ATP5ME ATP5PD ATPAF2 B3GAT3 BAG3 BCAM BCAN BCAT1 BDH1 BOP1 BPIFB4 BST2 BTF3L4 C15orf61 C4A C4BPA C6 C8A C8G CA2 CA4 CACNA2D1 CACNA2D4 CALB1 CAPN5 CAV2 CBR4 CCDC25 CCDC90B CD34 CD38 CD55 CD74 CD99 CDR2L CDS1 CEND1 CES1 CHCHD6 CHMP4B CHPF2 CIRBP CISD1 CKMT1A CLU CMBL CNTNAP2 COA1 COCH COL12A1 COL18A1 COL1A1 COL1A2 COL22A1 COL2A1 COL3A1 COL4A1 COL4A2 COL4A3 COL4A4 COL4A6 COL5A2 COL6A1 COL6A2 COL6A3 COL7A1 CORO7 COX17 COXFA4L3 CPA3 CPPED1 CPT1B CRABP1 CRABP2 CRELD2 CRYAB CRYBA1 CTSH CTSZ CUL4B CYP11A1 CYP27A1 CYRIA DBI DCN DDAH2 DDX21 DDX60 DGKK DHODH DHRS1 DIABLO DIAPH1 DLG5 DMTN DNAJB9 DNAJC12 DNAJC19 DNAJC3 DOCK11 DPP6 DSG2 DSP DTNA DUT DYSF EDIL3 EGFL7 EHD4 EMILIN1 EMILIN3 EML2 EMP2 ENTPD1 EPB41L1 EPB42 EPDR1 EPPK1 EPX ERGIC2 ESAM EXOC3L2 EXOC3L4 EZR F10 F13A1 FABP7 FAM114A1 FAM114A2 FAM162A FAM3C FARP1 FASN FBLN2 FBLN5 FBLN7 FBN1 FBP1 FBXO2 FCER1G FCGR2A FCN2 FGA FGB FGG FKBP10 FKBP11 FKBP5 FKBP7 FSTL4 FTSJ3 FUCA1 FUNDC2 GAL GAL3ST3 GALNT1 GALNT16 GALNT5 GATM GC GFAP GGT5 GH1 GIMAP1 GLUD2 GMPPA GMPPB GNL3 GOLGA2 GOLM2 GOLPH3 GOLPH3L GORASP2 GPC4 GPD1L GPD2 GTPBP4 H1-0 H2BC26 HADH HAPLN4 HARS1 HBG1 HIBCH HK1 HLA-DPA1 HLA-DPB1 HLA-DRA HLA-DRB1 HLA-DRB5 HM13 HNRNPAB HOGA1 HP HRNR HSPA12B HSPA13 HSPA1A HSPG2 HSPH1 HTRA1 HYOU1 IARS2 IDH2 IGFALS IGFBP5 IGFBP7 IKBIP IL13RA2 INSR IQGAP2 IRF2BP1 ISLR ITGA1 ITGA6 ITGB4 ITIH5 JUP KANK1 KANK2 KANK3 KBTBD11 KCTD12 KHDRBS2 KIAA1671 KYAT3 LAMA1 LAMA2 LAMA3 LAMA4 LAMA5 LAMB1 LAMB2 LAMC1 LAMC2 LCN2 LETM1 LIMA1 LPCAT2 LTBP4 LUM LY6G6F LY6H LYN LYRM1 MAMDC2 MAOB MATN2 MCU MCUB MECP2 MECR MED4 MGARP MGAT2 MICOS13 MICU1 MICU2 MIMS1 MISO1 MLYCD MMRN1 MMRN2 MPP7 MRC1 MRC2 MSN MTARC2 MTCH2 MTRES1 MXRA7 MYDGF MYH10 MYH14 MYH9 MYL12B MYL6B MYL9 MYO1C MYOF NANS NAXE NBEA NCBP2AS2 NDNF NDRG1 NDRG2 NDUFAF4 NECAB1 NEFL NES NHERF1 NHSL2 NID1 NID2 NIPSNAP2 NLGN2 NLN NLRX1 NMNAT3 NOC2L NOP2 NPM1 NPNT NPTX2 NR3C1 NSF NUDCD2 NUDT6 OAS3 OGDHL ORM1 ORM2 OTOA OTOG OXSM P3H3 P4HB PACSIN3 PADI2 PALLD PALM PALM2AKAP2 PAM16 PARL PARP14 PARS2 PCK1 PCSK1 PCSK1N PDIA4 PDIA6 PDLIM7 PDSS2 PDXDC1 PECR PFKFB2 PGM3 PHLDB1 PHYH PHYHD1 PI16 PIGR PKP2 PKP4 PLCXD3 PLEC PLGRKT PLTP PLVAP PODXL POMC POSTN POU1F1 PPA2 PPAN PPBP PPIB PPIG PPL PPM1L PRELP PRL PRRC1 PSME3 PUM3 PWP2 PYCR1 PYCR2 QSOX2 RAB34 RAI14 RALYL RAP1GDS1 RB1 RBM28 RBM3 RCN1 RFX1 RIOX1 RMND1 RNMT RRBP1 RRP1 RRP12 S100A10 S100A11 S100A13 S100B SAA1 SAMHD1 SARAF SBDS SCD SCG5 SCGN SCIN SCN4B SCO1 SEC24D SERPINE2 SETD7 SFXN3 SIAE SIPA1 SIRT2 SLC12A7 SLC1A4 SLC25A11 SLC25A14 SLC25A24 SLC25A3 SLC25A4 SLC25A44 SLC25A6 SLC27A1 SLC27A2 SLC27A3 SLC2A1 SLC32A1 SLC44A2 SLC44A4 SLCO2A1 SNCG SNTB1 SNTB2 SOD2 SORBS2 SORBS3 SP3 SPARCL1 SPATA18 SPATA20 SPON1 SPTBN4 SQOR SRCIN1 SRRM1 SSBP3 STAB1 STOM STRBP STX8 SUB1 SUCLG2 SULT1A1 SURF1 SUSD2 SVIL SVIP SYNM SYNPO2 TAGLN TBC1D23 TBL2 TCEAL5 TFAM TGFBI TGFBR3 TGFBR3L TGM2 THBS2 THSD4 TIA1 TIMCC TIMM10 TIMM13 TIMM9 TIMMDC1 TIMP2 TINAGL1 TKFC TM9SF2 TM9SF4 TMED10 TMED2 TMED5 TMEM126B TMEM141 TMEM167A TMEM263 TMOD1 TMPRSS2 TMSB4X TMT1A TNC TNN TNR TNS1 TNS2 TNXB TOMM40L TP53I11 TP53I3 TPM2 TPM4 TPSAB1 TRIM27 TRIM33 TSLIG3A TSNAX TSPEAR TSPO TUBA1A TVP23B UACA UBFD1 UFC1 UFM1 UNG UQCC2 UQCC3 USO1 UTP18 UTRN VAMP4 VARS1 VARS2 VIM VSNL1 VWA1 WARS2 WDR12 WDR74 WDR82 XPO5 YIPF3 YIPF6 ZC3H15

Column: 13167_2019_Article_187.nxml--Gene_name
Caption: overlapped molecules that were changed in both mRNA and protein levels in NFPAs (Table **7**)  Overlapped molecules between 594 DEPs in FSH-positive vs. negative NFPAs and 898 DEGs in invasive vs. non-invasive NFPAs from GEO databaseFCFSTL4SLC27A2HPIL13RA2DPP6CRABP2NPTX2ALCAMGATMFARP1PALLDCLULIMA1UACASCDBAG3PLECPPBPITGA6NDNFCALB1HARSMETTL7ANEFLEZRANKRD24ACSL1NSFNR3C1ACTN1TP53I11SRCIN1PHYHIQGAP2SPATA20EPB41L1KIAA1671MAOBGAL3ST3CYP11A1COL22A1NECAB1LAMA1GPC4LAMA2
Genes (34): COL1A1 COL1A2 COL2A1 COL3A1 COL4A1 COL4A2 COL4A3 COL4A4 COL4A6 COL5A2 COL6A1 COL6A2 COL6A3 GH1 INSR ITGA1 ITGA6 ITGB4 LAMA1 LAMA2 LAMA3 LAMA4 LAMA5 LAMB1 LAMB2 LAMC1 LAMC2 PCK1 PRL THBS2 TNC TNN TNR TNXB

Column: 13167_2019_Article_187.nxml--Gene
Genes (45): ACSL1 ACTN1 ALCAM ANKRD24 BAG3 CALB1 CLU COL22A1 CRABP2 CYP11A1 DPP6 EPB41L1 EZR FARP1 FSTL4 GAL3ST3 GATM GPC4 HARS1 HP IL13RA2 IQGAP2 ITGA6 KIAA1671 LAMA1 LAMA2 LIMA1 MAOB NDNF NECAB1 NEFL NPTX2 NR3C1 NSF PALLD PHYH PLEC PPBP SCD SLC27A2 SPATA20 SRCIN1 TMT1A TP53I11 UACA

Column: 13167_2019_187_MOESM4_ESM.xls-DEG_new-Unnamed_1
Caption: non-invasive NFPAs with transcriptomic dataset GSE 51618 of NFPAs from GEO database (Supplemental Table **2**)  (XLS 174 kb)
Genes (831): ABCA1 ABCA12 ABHD5 ACAP3 ACSL1 ACSM2A ACSM2B ACTN1 ACVR1 ADAM23 ADAMTS14 ADCYAP1R1 ADD2 ADGRA1 ADGRA3 ADGRG2 ADGRL3 ADGRV1 ADPRHL1 ADRA2C AFP AGBL1 AGBL4 AGMO AIFM2 ALCAM ALDH4A1 ALDOB ALPK2 AMER1 AMMECR1 ANGPTL5 ANKDD1A ANKRD13B ANKRD24 ANKRD55 ANKRD9 ANKS1B ANKS6 ANO10 ANO3 AP1AR AP1G2 APBA1 APCDD1 APOBEC3G AR ARHGAP18 ARHGAP20 ARHGAP24 ARHGEF2 ARHGEF26 ARHGEF35 ARHGEF5 ARID5B ARMCX1 ARRDC1 ARRDC4 ARSD ASAH2 ASAP1 ASB4 ASMTL ASPDH ASPH ASPHD2 ASTN1 ATCAY ATOH8 ATP13A2 ATP1A2 ATP1B1 ATP2B3 ATP2C1 ATP5F1E ATP8A1 AVPR1B B3GALNT1 B3GAT1 B4GALNT1 B4GALT5 BAALC BAG3 BAHD1 BAIAP3 BAMBI BCAR1 BCAR3 BCAS4 BCO2 BLCAP BMP6 BRD9 BRINP2 BRME1 BTC BTG2 C10orf67 C12orf75 C1orf115 C1orf54 C22orf15 C2orf80 C5AR1 CA14 CA3 CADPS2 CALB1 CALD1 CALML4 CAMK1D CAMK2N1 CAMK4 CAMKV CAMTA1 CBFB CCDC126 CCDC158 CCDC184 CCDC69 CCDC85A CCNE1 CCNG2 CCNJL CD274 CD28 CD83 CDC25A CDH12 CDH19 CDH20 CDH7 CDH8 CDK6 CDYL2 CEACAM19 CEBPD CECR2 CEMIP2 CENPW CERK CFAP221 CFAP276 CHADL CHGA CHML CHRNA3 CHST2 CIB2 CIMAP1C CIT CITED1 CLCNKA CLCNKB CLDN1 CLDN9 CLIP3 CLMP CLN6 CLU CNKSR3 CNNM1 CNTN4 COBL COL11A1 COL22A1 COL8A1 COXFA4L3 CPLX2 CPNE5 CPNE6 CPNE9 CRABP2 CRACD CRYGB CRYGC CSF3 CSGALNACT2 CSNK1E CSRNP1 CTSE CYB5R1 CYP11A1 CYP2J2 CYP2U1 CYP4F12 CYP4F2 CYRIB DAGLA DAND5 DAPP1 DBNDD2 DCAF6 DCBLD2 DCTD DDX3X DDX3Y DEPTOR DGAT2 DHRS2 DHRSX DIO2 DLL3 DMD DNM3 DNTT DOK3 DOK4 DPP6 DPY19L2 DSCAM DUSP18 EBF1 EBF4 ECHS1 EFNA5 EFNB3 EGFR EHD3 EIF1AY ELAC2 ELAVL4 ELF4 ELMO1 ELOVL5 EMB ENAH ENC1 ENTPD3 EPB41L1 EPB41L2 EPHA10 EPHA5 EPS8L1 ERAP2 ERO1B ESYT3 ETNK2 ETV5 EXTL1 EYA4 EZH2 EZR FAM107A FAM107B FAM133A FAM13A FAM167A FAM181B FAM222A FAM241B FAM43B FAM53B FANCA FARP1 FBXL6 FEZ1 FGD1 FGD6 FGF14 FGFR1 FGFR3 FHOD3 FIG4 FIGN FLRT3 FMR1 FOLR1 FOSL2 FOXL2 FREM1 FSHB FST FSTL4 FTCDNL1 GAB1 GAL3ST3 GALNT12 GALNT13 GAREM1 GAS2 GAS2L1 GATM GCLM GDPD2 GFOD1 GJB7 GJC1 GLB1L2 GLRA3 GNL3L GOLGA6C GOLGA8A GOLGA8F GPC4 GPRC5B GPT GRAMD2A GRIA3 GRIA4 GRIK1 GRIK4 GRP GSDMB GSTP1 GUCY1B1 GYG2 GZMK HAGHL HARS1 HCN1 HCN3 HDAC10 HDAC9 HES6 HEXB HIF3A HIVEP2 HLA-A HP HPCA HPCAL1 HPCAL4 HPS3 HS6ST2 HSH2D HSPA12A HTATSF1 HTR4 HYAL3 HYDIN ID2 IDH1 IFIT5 IGDCC4 IGF1R IGFBPL1 IL13RA2 IL17RC IL6R INHA INPP4A IQGAP2 IQSEC1 ITGA2B ITGA6 ITPK1 JADE2 KALRN KANK4 KCNA3 KCNA4 KCNB1 KCNB2 KCNC1 KCND2 KCNE4 KCNK2 KCNK3 KCNN3 KDM1B KDM5D KIAA0040 KIAA1549L KIAA1671 KIAA2013 KIDINS220 KIF13B KIF21B KIF4A KIF6 KIFC3 KLF12 KLF13 KLF8 KLHL17 KLHL18 KLHL23 KLHL29 KPTN KRT8 L3MBTL3 LAMA1 LAMA2 LAMC3 LAPTM4B LARP1B LBR LCN12 LDLRAP1 LGALS3BP LIMA1 LMO1 LOXHD1 LOXL1 LRATD1 LRCH1 LRFN2 LRP4 LRRC14 LRRC3B LRRC4B LRRC7 LRRC8D LRRN1 LSS LTA4H LYPD6B MAB21L1 MACC1 MALT1 MAML3 MAN2A1 MAN2A2 MAOB MAP2K6 MAP3K14 MAP3K19 MAP3K9 MAP7D3 MAPK11 MAPK12 MAST4 MCC MEDAG MEGF10 MESP1 METAP1 MEX3A MGARP MGLL MIA2 MIS18BP1 MITF MKNK2 MLF1 MLLT11 MMP16 MMP25 MOB3C MPIG6B MPP1 MPPED2 MREG MROH6 MSX1 MT3 MTCL2 MTHFD1L MTHFR MTURN MUSK MX1 MXD4 MYO15A MYO5C MYO9A MYOT N4BP2L1 NACAD NALF1 NAV1 NDNF NEB NECAB1 NEFL NEFM NEK10 NEURL1 NFIA NFIL3 NIM1K NIN NLGN4Y NME9 NNAT NOS1 NOXO1 NPAS3 NPM2 NPR1 NPTX2 NR2F2 NR3C1 NR5A1 NRG3 NSF NSG2 NSUN7 NT5M NTRK3 NUDT4 NUDT7 NXNL2 OBSL1 OCIAD2 OLFM3 ONECUT2 OPCML OPN3 OR2A7 ORMDL3 OSBPL1A OSBPL3 OSTF1 PALLD PARPBP PCDHB16 PCK2 PCOLCE2 PCP4 PCYT1B PDE2A PDE4DIP PDE5A PDE7A PDE8A PDE9A PDGFRL PDLIM5 PDZD2 PEG3 PELO PHF19 PHLDA3 PHOSPHO2-KLHL23 PHYH PIERCE1 PIGZ PITPNM2 PKD1 PKHD1L1 PKIA PLA2G1B PLA2G4C PLCB1 PLCD3 PLCD4 PLEC PLEKHH3 PLPP7 PLXNA1 PNMA2 PNMA3 PNMA5 PNMA6A POP1 POR POU2AF3 PPBP PPFIA2 PPM1E PPP1R13L PPP1R16A PPP1R1A PPP1R3C PPP2R2B PPP4R4 PRDM10 PRELID2 PRKCD PRKCQ PRKD3 PROM1 PRR29 PRSS50 PSRC1 PTH PTPN20 PTPRJ PTPRN PTPRN2 PVR PXDC1 RAB11FIP5 RAB26 RAB27A RAB27B RAB3GAP1 RAB6B RAB7B RAC2 RADIL RAI1 RAP1GAP RASD1 RASSF6 RBP4 RCBTB1 REC8 REEP1 RELL2 RFLNB RGS18 RGS4 RHOU RIIAD1 RILP RILPL1 RIMKLA RNF112 RNF130 RNF144A RNF175 RNF182 ROGDI RPRM RPS4Y1 RPS4Y2 RPS6KA5 RRAS RSAD2 RSKR RSL1D1 RSPH1 RTEL1 RTKN2 RTN4RL1 SAMD11 SAMD3 SAMD5 SAMSN1 SAPCD1 SAPCD2 SASH1 SAT2 SAXO4 SCD SCN1B SCN3A SDC4 SDK1 SEL1L3 SEMA7A SERINC5 SESN3 SFMBT2 SGCZ SH2D2A SH3BGRL2 SH3BP4 SHANK1 SHANK2 SHBG SHC3 SHC4 SHOX2 SHROOM1 SHROOM3 SIDT2 SLAIN1 SLC10A4 SLC12A5 SLC13A4 SLC15A4 SLC16A2 SLC17A1 SLC19A2 SLC1A1 SLC22A23 SLC22A3 SLC25A25 SLC26A9 SLC27A2 SLC29A1 SLC2A12 SLC2A13 SLC2A14 SLC30A10 SLC35D4 SLC38A11 SLC39A8 SLC44A5 SLC46A3 SLC4A3 SLC6A1 SLC7A11 SLC7A4 SLC8A3 SLC9B2 SLCO3A1 SMARCD2 SMC4 SMCO4 SMO SMPD3 SNCB SNX10 SNX12 SOX13 SOX3 SPAG5 SPATA13 SPATA20 SPATS2 SPHKAP SPIRE2 SPMIP4 SPOCK1 SPPL2B SRCIN1 SRGAP2C SRRM4 SSC5D SSTR1 ST18 ST3GAL2 ST3GAL5 ST8SIA5 STAR STAT3 STBD1 STK26 STK38 STK39 STX1A STX1B STXBP5 SULT1C2 SUN3 SUPT6H SUSD4 SVOP SYNGR1 SYT12 SYT17 SYTL2 TAL2 TANC1 TBC1D4 TBC1D9 TBX19 TENT5C TESC TEX2 TIMP1 TLCD1 TLN2 TLR5 TMA16 TMCO4 TMEM135 TMEM145 TMEM184A TMEM200A TMEM260 TMEM38B TMEM74B TMPRSS6 TMSB4Y TMT1A TMX4 TNFRSF12A TNFRSF6B TOB2 TOGARAM2 TOX TP53BP2 TP53I11 TPGS2 TPH1 TPM1 TPST2 TRAF5 TREML1 TRIB1 TRIL TRIM21 TRIM45 TRIM47 TRIM49 TRIM62 TRIM9 TRPC3 TSC2 TSHZ2 TSPAN1 TTC39C TTC9 TUBB1 TUBGCP6 TUSC1 UACA UBA7 UBE2Q2 ULK3 UNC13B UNC13C UNC5A UNC5D UPP1 URB2 USP24 USP35 USP51 USP9Y UTY VAT1L VAV3 VCF2 VDAC1 VEGFC VSTM4 WDR5 WFDC2 WNK2 WNK3 WNT10A XAGE2 XKR6 XRCC3 XYLT1 YAF2 ZBBX ZBED1 ZBTB16 ZDHHC21 ZDHHC23 ZFY ZIM2 ZMAT4 ZNF169 ZNF185 ZNF275 ZNF276 ZNF300 ZNF365 ZNF423 ZNF521 ZNF541 ZNF665
